Paper: PMC10326480
Gene lists read by software from the paper's tables and supplementary files (Rummagene). Names were converted to human gene symbols, whatever the organism studied; row order is not kept.

Column: noad017.pdf-7-Unnamed_0
Genes (13): SOD2 MT2A LGALS1 APOC1 MT1X ID1 MT1E VIM H1-2 NAMPT SPP1 S100A8 S100A9
